Gene lists read by software from the paper's tables and supplementary files (Rummagene). Names were converted to human gene symbols, whatever the organism studied; row order is not kept.

Genes (14): VEGFA EGFR TP53 IL6 MYC AKT1 IL1B ESR1 CASP3 PTEN JUN SRC STAT3 TNF
Column: ECAM2022-9007396.nxml--Gene_name
Caption: is shown in Figure 4, and the details of core targets are listed in **Table 2**  Details of 14 targets in the core networkTP53AKT1VEGFAIL6TNFCASP3EGFRSTAT3IL1BJUNMYCESR1SRCPTEN

Paper: PMC8820867
